Paper: PMC5210316 (part 3 of 3)
Gene lists read by software from the paper's tables and supplementary files (Rummagene). Names were converted to human gene symbols, whatever the organism studied; row order is not kept.

Column: 12859_2016_1432_MOESM2_ESM.xls-siADAR_VS_untr-gene_id
Genes (1571): AAGAB AAMDC AASS ABCA2 ABCA3 ABCC1 ABCC5 ABCF2 ABHD15 ABHD18 ABHD4 ABL2 ACAT1 ACBD7 ACP2 ACSF2 ACSL3 ACTB ACTG1 ACTN4 ACTR8 ACVR1B ADAM17 ADAMTS1 ADAMTS17 ADAMTS8 ADAP2 ADAR ADAT2 ADCY1 ADK ADNP ADPGK AFF4 AFG2A AFTPH AGAP1 AGO3 AGTPBP1 AHCY AHI1 AHR AK3 AKAP9 AKIRIN1 AKR7A3 AKT2 AKT3 ALCAM ALDH7A1 ALG1 ALG10 ALG12 ALG13 ALYREF AMD1 AMZ2 ANAPC1 ANAPC16 ANAPC5 ANAPC7 ANKIB1 ANKRD10 ANKRD11 ANKRD16 ANKRD17 ANKRD27 ANKRD28 ANKRD36 ANKRD36C ANKRD40 ANKRD49 ANP32A AP1S3 AP5S1 APAF1 APEX1 APIP APMAP APOLD1 APOOL APPL1 APPL2 ARF1 ARHGAP1 ARHGAP11A ARHGAP39 ARHGEF11 ARHGEF3 ARHGEF40 ARID1A ARID3A ARIH1 ARIH2 ARL1 ARL10 ARL13B ARL14EP ARL16 ARL17A ARMC10 ARNT2 ARRDC1 ARRDC4 ARSK ASAP2 ASMTL ASNS ASPH ASPM ASPSCR1 ASS1 ASTN1 ATAD2 ATAD3B ATAD5 ATF7IP ATG10 ATG2B ATM ATP11A ATP13A3 ATP2A2 ATP6V0A1 ATP6V0E2 ATPSCKMT ATXN7L3B AUNIP AURKA AUTS2 AVL9 AXIN1 B3GALNT2 BBS2 BBX BCAS2 BCAS4 BCL2L13 BCL7A BCL7C BCR BET1L BKGD BLCAP BLM BLTP3B BMAL2 BMP6 BPHL BPNT1 BRAF BRCA2 BRCC3 BRD3 BRI3BP BRIP1 BRWD3 BTBD2 BTBD3 BTBD7 BUB3 BUD23 C11orf58 C15orf40 C17orf75 C19orf25 C19orf47 C1orf115 C1orf50 C21orf58 CABIN1 CACNA1C CADM1 CALCOCO1 CALCOCO2 CAMK2N2 CAND1 CAPN15 CARD8 CBR4 CBX5 CC2D1A CC2D1B CCAR1 CCAR2 CCDC124 CCDC125 CCDC18 CCDC25 CCDC71 CCDC74B CCDC8 CCNT1 CCNYL1 CCT6A CCT6B CD46 CDC14A CDC16 CDC27 CDC42BPA CDC42BPB CDK13 CDK18 CDK5RAP1 CDK5RAP3 CDKN2A CDON CDS2 CEACAM19 CEBPZ CEBPZOS CENPC CENPH CENPI CENPL CENPM CENPN CENPU CENPV CEP104 CEP112 CEP164 CEP170 CEP20 CEP76 CEP78 CEP89 CEP97 CERS2 CFAP418 CHAF1A CHAF1B CHD1 CHD2 CHD7 CHD9 CHDH CHIC2 CHID1 CHORDC1 CHP1 CHPF CHSY3 CINP CISD1 CIT CKAP2 CKB CLASP2 CLCN2 CLMN CLNS1A CLPB CLPX CLSPN CLTCL1 CNEP1R1 CNOT2 CNPY3 COA1 COA7 COG2 COG3 COG7 COG8 COL4A1 COMT COPS7A COQ4 COX11 COX18 CPEB4 CPSF6 CREBZF CRHR1 CRISPLD1 CRTC3 CSAD CSDE1 CSE1L CSNK1D CSNK2A1 CTH CTR9 CTSB CTTN CTTNBP2 CTTNBP2NL CUL4A CUX1 CXCL16 CYLD CYP20A1 CYP2R1 CYTH1 CYTH2 DAGLB DAPK3 DARS2 DCAF16 DCAKD DCLRE1C DCTN4 DCUN1D5 DDHD2 DDN DDOST DDT DDTL DDX11 DDX17 DDX24 DDX27 DDX39A DDX46 DEAF1 DEGS1 DEK DENND5A DENND6A DFFA DGAT1 DGCR2 DGCR6L DGKE DHFR DHTKD1 DHX9 DIAPH3 DIDO1 DLG1 DLGAP5 DMAC2L DMKN DMTF1 DNAH14 DNAJA2 DNAJA3 DNAJC1 DNAJC16 DNAJC21 DNAJC24 DNAJC9 DNM1 DNM1L DOC2A DOCK4 DOCK5 DPH3 DPY19L1 DPY19L4 DPYSL2 DRAM2 DRG1 DTWD2 DUSP16 DYM DYNC2H1 DYNC2I1 DYNLRB1 DYRK2 DZIP1 DZIP1L E2F3 EBPL ECT2 EDARADD EDRF1 EEF2K EEPD1 EFNA5 EFTUD2 EHMT1 EI24 EID2B EIF1AD EIF2AK2 EIF2B1 EIF2S1 EIF2S3 EIF3K EIF3M EIF4G2 EIF4G3 ELOA ELOB ELOVL5 EMB EMC1 EMP2 ENAH ENDOV ENO3 ENOSF1 ENSA EPHA8 ERBB4 ERC1 ERCC3 ERCC6L ERCC8 ERGIC2 ERN1 ESYT2 ETFA ETV6 EVC EXOC6B EXOC8 EXOG EXOSC10 EXOSC2 FADS1 FAHD2B FAM117B FAM120A FAM120AOS FAM120B FAM20B FAM20C FAM222B FAM3C FAM86B1 FANCA FANCB FANCD2 FANCL FAR1 FARP1 FBXL15 FBXL20 FBXL4 FBXO17 FBXO27 FBXO28 FBXO34 FBXO42 FBXW8 FCF1 FDFT1 FDPS FEM1A FEM1C FGFRL1 FIRRM FKBP3 FLNB FLYWCH1 FN3KRP FOXD2 FOXD4L1 FOXF2 FOXN4 FOXP2 FOXRED2 FUBP1 FUBP3 FUT8 FXYD5 FYCO1 FZD3 G3BP2 GABPB2 GALNT16 GALNT2 GAN GART GAS2L3 GATD1 GCDH GCFC2 GCN1 GDF7 GDPD1 GEMIN4 GEMIN8 GFI1 GFM2 GFRA1 GGA2 GINM1 GINS1 GINS2 GINS4 GJC1 GK GK5 GLO1 GLRX3 GLUL GMPS GNA11 GNA12 GNB4 GNE GNG4 GNGT1 GNL3L GNPNAT1 GOLGA3 GOLT1B GOPC GOSR1 GPALPP1 GPATCH2L GPBP1L1 GPC6 GPD1L GPI GPLD1 GPN2 GPRC5A GPSM2 GRB10 GRK3 GRSF1 GSPT1 GSR GTF2A1 GTF2H2 GTF2H3 GTPBP10 GTSE1 GZF1 H2AZ2 H2BC11 H6PD HACE1 HAPSTR1 HASPIN HAUS2 HCFC1 HDIP1 HDLBP HEATR1 HEATR3 HELB HELLS HILPDA HINT1 HIPK2 HIVEP2 HK2 HMGB2 HMGXB4 HNRNPA1L2 HNRNPC HNRNPM HNRNPR HOMER2 HOXB3 HP1BP3 HS2ST1 HS3ST3A1 HSP90B1 HSPA4L HSPA6 HSPA8 HSPD1 HYCC1 HYCC2 IBA57 ICE2 ICMT IFNAR1 IFNLR1 IFRD1 IGF1R IGF2BP1 IGF2BP2 IGFBP2 IKBIP IKZF3 IMMP1L IMMP2L IMMT IMP4 ING3 INIP INO80E INSIG1 INSR INTS11 INTS14 IPO9 IQGAP3 IRAK1BP1 IRF2BPL IRS2 IRX5 ISG15 ISG20L2 ITFG2 ITGA6 ITGAE ITGAV ITGB3BP ITPA ITPR2 IVD JAG2 JAGN1 JARID2 JOSD1 KANSL1 KAT6A KAT8 KBTBD11 KCNQ5 KCNS3 KCTD10 KDM3B KDM5A KDM5C KIAA0930 KIAA1143 KIAA1586 KICS2 KIF11 KIF1C KIF26A KIF3A KLHL11 KLHL27 KLHL42 KMT5A KNL1 KNOP1 KNSTRN KNTC1 KPNA6 KRIT1 KRR1 KTN1 KYAT3 L2HGDH LAMC1 LAMP2 LAPTM4B LARP4 LARS1 LASP1 LBR LCOR LIG3 LIMD1 LIMK1 LINS1 LMBR1 LMO4 LMO7 LNPEP LNPK LONP2 LONRF2 LRCH3 LRIG2 LRP2 LRP6 LRPAP1 LRR1 LRRC47 LRRC57 LRRC58 LRRTM4 LSG1 LSM11 LSM14A LSM7 LUC7L3 LYRM2 LYRM7 LYST LZIC MAD2L1 MAGI3 MAGT1 MANBAL MAP2K4 MAP3K13 MAP3K2 MAP3K20 MAP3K21 MAPK1 MAPK13 MAPK1IP1L MAPRE3 MARCHF7 MARK3 MAST2 MATCAP2 MATR3 MAVS MBNL1 MBOAT2 MCAT MCEE MCF2L MCM3 MCM3AP MCM4 MCM8 MCOLN2 MCOLN3 MCUR1 MDC1 MDM2 MDM4 MECOM MED13 MED13L MED18 MED21 MED24 MED28 MED29 MEF2A MELK MET METTL14 METTL21A METTL23 METTL2A METTL2B METTL6 METTL8 MFSD6 MGAT4A MGAT5 MICAL3 MICALL1 MIER2 MLIP MLLT1 MLLT10 MLLT3 MLST8 MLXIP MLXIPL MMAB MMACHC MMP15 MOB3A MON2 MORN1 MPHOSPH8 MPHOSPH9 MPRIP MRE11 MRM3 MRNIP MROH8 MRPL19 MRPL27 MRPL3 MRPL37 MRPL42 MRPS10 MRPS25 MRPS30 MRPS9 MRS2 MRTO4 MSI2 MSTO1 MTCL2 MTDH MTF2 MTMR7 MTPAP MTR MTRR MTUS1 MXRA7 MYBL2 MYH10 MYO6 MYO9B N4BP2L2 NAA20 NAA38 NAA50 NACC1 NAGA NAP1L1 NAP1L4 NASP NBEA NBPF1 NBPF3 NCKAP1 NCOR2 NCR3LG1 NDC80 NDUFS1 NDUFV3 NEIL1 NEK3 NEMP1 NEO1 NFATC2IP NFATC3 NFE2L1 NFE2L2 NFIA NHSL1 NIBAN1 NIN NIPSNAP2 NKAIN2 NKTR NLE1 NLGN1 NMT1 NOC3L NOCT NOL11 NOM1 NOP58 NOTCH3 NPIPA5 NPIPB4 NPLOC4 NPM1 NRARP NRDC NRF1 NRN1 NRP2 NRXN3 NSD2 NSD3 NSFL1C NSRP1 NSUN3 NSUN4 NSUN5 NUCKS1 NUDT19 NUP155 NUP205 NUP210 NUP43 NUP50 NXN NXPE3 ODF2L OGA OGG1 OPA1 OPA3 ORAI2 ORC2 OSBPL10 OSGEPL1 OTUD3 OXNAD1 OXR1 PABIR3 PAICS PAIP2 PAK2 PANK2 PANX1 PAQR5 PARN PARP2 PARPBP PATJ PAWR PBX3 PCBP2 PCCB PCDH7 PCDH9 PCID2 PCLO PCM1 PCNP PCNX1 PCNX3 PCSK6 PCYOX1 PDCL3 PDE12 PDE4DIP PDGFA PDK1 PDP2 PDXDC1 PDZRN3 PELI2 PELP1 PEX26 PEX5 PFAS PFKFB3 PGAP1 PGGT1B PGK1 PGM2 PGPEP1 PHACTR4 PHAX PHB1 PHC2 PHF11 PHF14 PHF3 PHF7 PHGDH PHKA1 PHRF1 PHYKPL PI4KB PICALM PIGM PIGO PIGQ PIK3C2A PIK3R3 PIM3 PIP4K2A PIP5K1A PIP5K1C PITPNB PKD1 PKNOX1 PLAGL2 PLAT PLAUR PLCB3 PLCXD1 PLD1 PLD3 PLEKHB2 PLEKHG2 PLSCR1 PLXNB1 PML PMP22 PNISR PNKD PNPLA3 PNPO POC1A POC1B PODXL POGZ POLA1 POLDIP3 POLE POLH POLQ POLR1E POLR2D POLR2F POLR3D POMZP3 POPDC1 POU2F1 PPHLN1 PPIA PPIG PPIH PPIL4 PPIP5K1 PPM1E PPP1R13B PPP1R15A PPP2R3B PPP2R5A PPP6R2 PPP6R3 PRDM16 PRDM4 PRELID2 PRKAA2 PRKAB1 PRKAR2A PRKCA PRKCI PRKCSH PRKG1 PRKRA PROSER1 PROSER3 PROX1 PRPF38A PRPF4 PRPF40A PRPF6 PRR14L PSAT1 PSD3 PSMB2 PSMD11 PSMD12 PSMD4 PSMD7 PSME3IP1 PSPC1 PTBP1 PTEN PTER PTGFRN PTPN14 PTPN18 PTPN23 PTPRF PTPRG PTPRS PUM1 PUM2 PUM3 PURB PUS1 PUS7 PUS7L PWP1 PXMP4 QSER1 QSOX1 R3HDM2 RAB11FIP3 RAB11FIP4 RAB2A RAD1 RAD50 RAD52 RAP1B RAP1GAP2 RAPGEF5 RARS2 RASSF3 RBBP4 RBM20 RBM26 RBM28 RBM3 RBM39 RBM42 RBM5 RBMX RBSN RCAN3 RCBTB1 RCC1 RCOR1 REL RELL1 RFC2 RFC3 RFC5 RFTN1 RFWD3 RFX7 RHBDD1 RHEB RHOBTB2 RHOU RICTOR RIF1 RIMKLA RIMS3 RINL RNASEH2A RNF114 RNF125 RNF130 RNF138 RNF141 RNF149 RNF169 RNF215 RNF216 RNF24 RNF8 RNFT1 RNFT2 RNPS1 RO60 ROBO1 RPAIN RPL11 RPL14 RPL23 RPL27A RPL30 RPL31 RPL37 RPL37A RPL7L1 RPS19 RPS20 RPS24 RPS25 RPS6 RPS6KL1 RPS9 RPSA RPTOR RRP36 RRP7A RSAD1 RSL1D1 RSRC2 RUBCNL RYK RYR2 S100PBP SAAL1 SAFB SAFB2 SAMHD1 SARS1 SART3 SATB2 SCAF11 SCMH1 SCNN1D SCO1 SCYL2 SDC3 SDCCAG8 SDHA SDHAF4 SDHB SDK1 SDK2 SEC31A SEC63 SELENOF SELENOI SELENOO SENP5 SENP6 SEPTIN2 SERBP1 SESN3 SETD6 SETDB1 SETDB2 SF3A1 SFPQ SFT2D2 SFXN1 SFXN2 SGF29 SGPP2 SGSH SGTB SH2D4A SHARPIN SHISA2 SHLD2 SHOC2 SHTN1 SIMC1 SINHCAF SIPA1L1 SIRAL2 SKA1 SLC12A7 SLC16A10 SLC16A14 SLC17A5 SLC20A1 SLC20A2 SLC25A1 SLC25A27 SLC25A29 SLC25A3 SLC25A6 SLC26A2 SLC33A1 SLC35A3 SLC35B4 SLC35D4 SLC35E2B SLC35F1 SLC35F5 SLC36A4 SLC4A2 SLC60A2 SLC7A1 SLC7A11 SLC7A2 SLC9A7 SLIT2 SMAD3 SMARCD2 SMC4 SMPD4 SMU1 SMYD4 SNAP29 SNAPC3 SND1 SNRPD1 SNRPD3 SNX1 SNX13 SNX22 SNX5 SOAT1 SOBP SON SOS2 SPAG9 SPART SPC24 SPECC1 SPPL2A SPRYD4 SPRYD7 SPTBN2 SQLE SREBF2 SRFBP1 SRP9 SRPK1 SRR SRRD SRRM2 SRRT SRSF4 SSBP1 SSH1 SSR3 ST3GAL1 STAG1 STAM STARD13 STARD3NL STAU1 STEAP3 STEEP1 STIL STIM1 STK35 STK4 STRIP2 STX12 STX2 STX6 STXBP3 SUGT1 SUMF2 SUN1 SYAP1 SYDE2 SYNJ2BP SYT11 TAF1B TAF1D TAF2 TAF6 TAF8 TANGO2 TAOK2 TARBP1 TARDBP TASOR TASOR2 TBC1D22A TBC1D23 TBL1X TBL3 TBP TBX18 TCEANC2 TCERG1 TCFL5 TCP11L1 TDG TEAD1 TECR TFDP2 TFRC TGFBRAP1 TGOLN2 THAP12 THEM4 THOC5 THRAP3 THUMPD3 TIAL1 TIAM2 TIMELESS TIMM29 TIMM50 TIMM8A TIMMDC1 TIMP3 TIPIN TJP1 TLCD2 TLK1 TM9SF4 TMA16 TMED10 TMED4 TMED8 TMEM106C TMEM120B TMEM132E TMEM135 TMEM158 TMEM161A TMEM185B TMEM192 TMEM209 TMEM216 TMEM218 TMEM222 TMEM44 TMEM54 TMEM65 TMEM74B TMOD3 TMPO TMT1A TMX1 TNFAIP1 TNFRSF13C TNPO1 TNRC6A TNRC6C TOM1L1 TOP2B TOP3A TOP6BL TPBG TPP2 TPT1 TRA2B TRAF3 TRAF6 TRAK1 TRAP1 TRAPPC9 TRIM27 TRIM3 TRIM56 TRIM65 TRIO TRIT1 TRMT2B TRMT6 TRNT1 TRPM7 TRPS1 TSC22D2 TSEN2 TSLIG3C TSR1 TTC13 TTC19 TTC28 TTC32 TTC5 TTF2 TTLL12 TUSC3 TXNRD1 UACA UBA2 UBA5 UBE2E3 UBE2G2 UBE2Z UBE3B UBE3C UBE3D UBOX5 UBXN2A UBXN7 UCHL1 UCHL5 UCKL1 UFM1 UGGT1 UGGT2 UNC119B UNK UPF3A URI1 USP1 USP16 USP36 USP47 UTP20 VAMP4 VASH1 VAX2 VCAN VDAC1 VGLL3 VHL VIPR1 VIRMA VOPP1 VPS11 VPS26B VPS29 VPS36 VPS41 VPS53 VPS8 VSIG10 VSTM2B VTI1A VWA8 WDR12 WDR3 WDR4 WDR62 WDR73 WDR90 WNT3 WNT5A WTAP WTIP WWOX XBP1 XIAP XKR6 XNDC1N XPNPEP3 XPO1 XPO6 XPO7 XPOT XRCC2 XRCC5 XYLB XYLT2 YAF2 YARS1 YARS2 YDJC YIPF4 YJU2B YTHDC2 ZBED4 ZBTB25 ZBTB41 ZC3H14 ZC3HAV1 ZDHHC16 ZDHHC17 ZDHHC18 ZDHHC2 ZDHHC20 ZEB1 ZEB2 ZFAND2A ZFHX3 ZFP14 ZFP30 ZFP64 ZFR ZFYVE9 ZIC5 ZMYM1 ZNF100 ZNF101 ZNF121 ZNF146 ZNF155 ZNF181 ZNF221 ZNF224 ZNF226 ZNF227 ZNF232 ZNF234 ZNF235 ZNF254 ZNF264 ZNF267 ZNF283 ZNF30 ZNF302 ZNF324B ZNF329 ZNF331 ZNF337 ZNF346 ZNF37A ZNF382 ZNF383 ZNF397 ZNF420 ZNF426 ZNF431 ZNF440 ZNF441 ZNF444 ZNF445 ZNF45 ZNF451 ZNF460 ZNF471 ZNF500 ZNF507 ZNF514 ZNF516 ZNF519 ZNF526 ZNF527 ZNF529 ZNF536 ZNF543 ZNF554 ZNF555 ZNF557 ZNF562 ZNF565 ZNF566 ZNF568 ZNF569 ZNF570 ZNF571 ZNF573 ZNF579 ZNF587 ZNF589 ZNF594 ZNF598 ZNF611 ZNF619 ZNF620 ZNF621 ZNF623 ZNF638 ZNF639 ZNF652 ZNF675 ZNF708 ZNF711 ZNF714 ZNF717 ZNF724 ZNF749 ZNF765 ZNF780A ZNF780B ZNF791 ZNF792 ZNF793 ZNF829 ZNF83 ZNF839 ZNF850 ZNF852 ZNF875 ZNF91 ZNF92 ZNG1B ZSCAN18 ZSCAN20 ZSCAN21 ZSCAN5A ZSWIM6 ZXDB ZYG11A ZYG11B ZZEF1

Column: 12859_2016_1432_MOESM2_ESM.xls-siApo_VS_untr-gene_id
Genes (1181): AADAT ABAT ABCA5 ABCD3 ABHD11 ABHD15 ABL2 ACAT1 ACBD7 ACTB ACTL6A ACTMAP ACTN4 ADAMTS17 ADAT2 ADIPOR2 ADPRM AFF4 AFG2A AGAP1 AGFG1 AGK AGO3 AGRN AK3 AKAP13 AKAP9 AKR7A3 AKT2 AKT3 ALDH9A1 ALG10 ALG12 ALG13 ALG8 ALMS1 ALYREF AMD1 AMFR AMZ2 ANAPC1 ANAPC16 ANAPC5 ANKRD10 ANKRD11 ANKRD17 ANKRD27 ANKRD36 ANP32E ANXA5 AP1S3 AP4M1 APAF1 APOOL APPL2 ARFGAP1 ARHGAP35 ARHGEF10 ARHGEF11 ARHGEF3 ARHGEF39 ARID4B ARIH1 ARL10 ARL16 ARL4A ARMC10 ARNT2 ARRDC4 ARSK ASCC2 ASPH ASPM ASS1 ASTN1 ATAD3B ATAD5 ATF7IP ATG12 ATG4B ATL2 ATM ATP1B1 ATP5MC2 ATP6V1A ATPAF1 ATXN3 AUNIP AURKA AURKB AUTS2 AVL9 B3GALNT2 B3GALT6 B4GALT1 BAIAP2L1 BASP1 BAZ2B BBS4 BCAS2 BCAS4 BCL2L13 BFSP1 BIRC5 BLM BLTP3B BMAL2 BMP7 BPHL BRI3BP BRIP1 BTBD2 BTF3L4 C11orf58 C15orf40 C17orf75 C1QTNF1 C21orf58 CA2 CAB39 CACNA1C CADM1 CALCOCO1 CAMK2N2 CAMTA2 CAND1 CAND2 CAPN15 CARD8 CARHSP1 CASP8 CBX5 CBY1 CC2D1B CCDC102A CCDC125 CCDC127 CCDC25 CCDC71 CCND1 CCT8 CD276 CD46 CDC16 CDC27 CDC42BPA CDC42BPB CDC42SE2 CDC6 CDC7 CDCA2 CDK12 CDK14 CDK5RAP1 CDK6 CDON CEBPZOS CENPC CENPL CENPM CENPN CENPV CEP104 CEP164 CEP72 CEP78 CEP89 CEP97 CERS4 CERS5 CFAP119 CHAF1A CHAF1B CHCHD2 CHCHD3 CHMP5 CHORDC1 CHPF CIC CIT CKAP2 CKB CLASP2 CLASRP CLEC11A CLIP1 CLIP4 CLMN CLNS1A CLPB CLPX CLSPN CLUH CNBP CNEP1R1 CNOT1 CNPY3 CNTN1 CNTROB COA1 COBLL1 COG8 COL4A3 COLGALT1 COQ8A COX11 COX18 CPLANE1 CPNE2 CRHR1 CRISPLD1 CRK CRTAP CSDE1 CSNK2A1 CTDSPL2 CTH CTR9 CTSB CTTN CUX1 CWF19L2 CYP2R1 CYTH1 CYTH3 D2HGDH DAGLB DARS2 DAZAP2 DCAF16 DCAF7 DDA1 DDOST DDX11 DDX17 DDX18 DDX46 DDX55 DDX6 DEGS1 DEK DENND4B DENND5A DENND6A DESI1 DESI2 DFFA DGKH DHFR DHTKD1 DHX37 DIDO1 DLD DLST DMAC2L DMTF1 DMXL1 DNAJA3 DNAJC21 DNAJC24 DNAJC9 DNM1 DPH3 DPY19L4 DPYSL5 DR1 DYNC2I1 DYNLRB1 E2F3 EBPL EDEM3 EEF2K EFNA5 EID2B EIF2AK2 EIF2B1 EIF2S3 EIF3M ELOVL5 EMB EMC1 ENAH ENO3 ENOSF1 ENSA EPHA8 ERAL1 ERBB4 ERC1 ERFE ESCO2 ESYT2 EVI5 EXD3 EXO1 EXOG EXOSC2 EXPH5 EYA4 FAAP24 FAM120B FAM131C FAM135A FAM171B FAM177A1 FAM20B FANCB FANCL FAR1 FASN FBXL20 FBXL4 FBXO33 FBXO34 FBXW8 FCF1 FDFT1 FEM1A FHIT FKBP1A FKBP3 FKBP8 FKRP FLOT2 FMN2 FMNL2 FOXN4 FOXRED2 FREM2 FZD3 GABPB2 GART GAS2L3 GATAD2A GATD1 GCFC2 GCN1 GDF7 GDPD1 GFPT1 GGA2 GINS1 GINS4 GIT2 GJC1 GK GLUL GNA12 GNB1 GNB4 GNE GNGT1 GNL3L GNPNAT1 GOLGA3 GOLGA7 GOLGA8A GOLGB1 GOLT1B GOPC GOT2 GPAT4 GPATCH2L GPBP1L1 GPC6 GPI GPN2 GPR180 GPR63 GPRC5A GRB10 GRK3 GRSF1 GSR GSTZ1 GTF2H2 GTF2H3 GTPBP10 GUCY1A2 GUF1 H2AZ2 H2BC11 H6PD HAPSTR1 HASPIN HAUS2 HEATR1 HEATR3 HELLS HES4 HILPDA HIPK2 HJURP HK2 HLX HMG20B HMGA2 HMGB2 HMGXB4 HNRNPA1L2 HNRNPC HNRNPF HNRNPR HOMER2 HOXA13 HOXB3 HP1BP3 HSD17B12 HSPA4L HSPD1 HSPG2 HYCC2 ICE2 ICMT IFRD1 IFT46 IGF1R IKBKB IKZF3 IMMP1L INCENP INSIG1 INSYN1 INTS11 IPO5 IQCB1 IQGAP1 IQGAP3 IREB2 IRF2BP2 IRS2 ISG15 ISG20L2 ITGA7 ITM2B IVD JPH1 KAT8 KBTBD11 KCNQ5 KCTD13 KCTD9 KDM3B KDM5A KDM5C KIAA1143 KIAA1586 KIAA1671 KIAA1958 KIF13B KIF18B KIF1C KIF26A KIRREL1 KLF10 KLF12 KLF16 KLHDC10 KLHL22 KLHL27 KLHL42 KMT5A KNL1 KNOP1 KNTC1 KRAS KRR1 KXD1 KYAT3 L2HGDH LAMC1 LAPTM4B LARS1 LASP1 LGR4 LIMD1 LMBR1 LMF2 LMLN LMO7 LONP1 LONP2 LONRF2 LPGAT1 LRCH3 LRFN3 LRFN4 LRIG1 LRIG2 LRP2 LRP8 LRPPRC LRRC57 LRRC59 LRRFIP1 LSM11 LSM14A LSM8 LUC7L3 LYPD1 LYRM7 LYST LZIC MAD2L1 MAD2L2 MAGI3 MAGT1 MALT1 MAN1A2 MANBAL MAP3K13 MAP3K2 MAP3K20 MAP3K21 MAP7 MAPK1 MAPKAPK5 MAPRE3 MARCHF7 MARK3 MATR3 MAVS MBD1 MBNL1 MBOAT2 MCM3AP MCM8 MCOLN2 MCOLN3 MCUR1 MDC1 MDM2 MDM4 MECOM MED13 MED18 MED21 MED24 MED29 MEF2A MELK METTL21A METTL23 METTL2B METTL6 METTL8 MFSD6 MGAT1 MGAT4A MICAL3 MICALL1 MIDEAS MIMS2 MKI67 MKLN1 MLLT1 MLLT10 MMAB MMACHC MNT MOB3A MON2 MORF4L1 MORN1 MPV17L2 MPZL1 MR1 MRE11 MRM3 MRNIP MROH8 MRPL19 MRPL35 MRPL4 MRPL42 MRPS10 MRPS11 MRPS25 MRPS30 MRTO4 MTARC1 MTCL2 MTDH MTMR3 MTOR MTPAP MTR MTRFR MTRR MYBBP1A MYBL1 MYBL2 MYH10 MYH14 MYO6 N4BP2L2 NAA20 NAB1 NACC1 NAP1L1 NAPB NASP NAXD NBPF1 NBPF3 NCAPG NCBP2 NCBP3 NCOA3 NCOA5 NCR3LG1 NDE1 NDRG1 NDUFB7 NDUFS1 NDUFS5 NEK7 NELFE NEU3 NF2 NFATC2IP NFIA NHSL1 NIBAN1 NKTR NMT1 NMT2 NOC3L NOCT NOM1 NOPCHAP1 NOTCH2 NPIPB4 NPLOC4 NPTXR NSD3 NSRP1 NUCKS1 NUDT19 NUP155 NUP205 NUP210 NUP43 OAZ2 OGA OGFOD1 OGFOD3 OPA1 OPA3 OSBPL9 OXNAD1 PACS1 PACSIN2 PAFAH1B1 PAIP2B PAK2 PAN2 PANK2 PAQR5 PARD6B PARS2 PAWR PAXIP1 PBX1 PCDH9 PCID2 PCM1 PCNP PCSK6 PCYOX1 PDCD4 PDCD5 PDE10A PDE4DIP PDPR PDS5B PDXDC1 PDXK PDZRN3 PEX26 PFAS PGGT1B PGK1 PGPEP1 PHACTR4 PHAX PHF14 PHF3 PHF7 PHIP PHKA1 PHRF1 PI4KA PICALM PIGC PIK3R1 PIP5K1A PKM PKN2 PKP4 PLAT PLCL2 PLCXD1 PLEKHB2 PML PNKD PNPO POC1A PODXL POLA1 POLDIP2 POLH POLQ POLR1E POLR1G POLR2D POLR3D POMT2 POU2F1 PPA1 PPA2 PPHLN1 PPIA PPIH PPM1E PPM1L PPP1R10 PPP2R2A PPP2R5A PRKAA2 PRKAB1 PRKAR2A PRKCA PRKCSH PROX1 PRPF38A PRPF6 PRRG4 PRSS23 PRXL2A PSAT1 PSIP1 PSMB2 PSMD12 PSMD7 PSME3IP1 PSPC1 PTBP1 PTCH1 PTEN PTGFRN PTMS PTP4A2 PTPN14 PTPN21 PTRH2 PUM2 PURA PUS1 PUS7 PUS7L QRSL1 RAB10 RAB11FIP4 RAB39A RAB3GAP2 RAD1 RAN RAPGEF5 RB1CC1 RBBP4 RBBP6 RBBP9 RBM15 RBM23 RBM26 RBM28 RBM3 RBM39 RBSN RCBTB1 RCC1 RECQL4 RFC2 RFC3 RFC5 RHEB RHOB RHOBTB2 RIC8B RICTOR RIF1 RIMKLA RIMS3 RMDN1 RMI2 RNF13 RNF141 RNF213 RNF216 RNF24 RNF4 RNFT2 RNPS1 ROBO1 RPAIN RPL11 RPL18A RPL23 RPL27A RPL31 RPL34 RPL37 RPL37A RPL39 RPL7L1 RPS20 RPS3A RPS6 RPS6KL1 RPS9 RPSA RRAGD RRBP1 RRM2B RRP36 RRP7A RSL1D1 RSRC2 RTCA RTL6 RYR2 SAMHD1 SASS6 SBNO1 SCAF8 SCMH1 SCO1 SCYL2 SDC1 SDHA SDHAF4 SDK1 SDK2 SEMA4B SEPTIN2 SEPTIN8 SERBP1 SERPINF1 SESN2 SFPQ SFRP1 SFT2D2 SFXN1 SGPP2 SGSH SGTB SH3GLB1 SHLD2 SHOC2 SIM2 SIMC1 SIPA1L2 SIPA1L3 SIRAL2 SIRPA SKI SLC13A4 SLC1A5 SLC20A1 SLC20A2 SLC25A27 SLC25A29 SLC25A39 SLC25A6 SLC29A4 SLC35A3 SLC35B4 SLC35E2B SLC35F5 SLC35H1 SLC39A14 SLC60A2 SLC9A7 SLC9D1 SLIT2 SLMAP SLX4 SMAD3 SMC4 SMCR8 SMPD4 SMTN SMTNL2 SMU1 SNAPC3 SNRPD3 SNX22 SNX8 SOAT1 SOCS4 SON SORL1 SOWAHC SPAG9 SPART SPC24 SPECC1 SPHK2 SPRING1 SPRYD7 SPSB4 SREBF2 SRP9 SRPK1 SRRD SRRT SSBP1 SSH2 SSR1 SSR3 ST3GAL1 STAG2 STAM STARD13 STEAP2 STEAP3 STEEP1 STK11 STK32C STK35 STK4 STX2 STX6 STX8 SUDS3 SUGP2 SUGT1 SULF2 SUMF2 SUN2 SURF4 SUV39H2 SYAP1 SYDE1 SYNJ2BP SYT11 TAF1B TAF1D TAF2 TAF4B TAF6 TAF8 TANGO2 TARBP1 TARDBP TASOR2 TBCD TBL1X TBL2 TBX18 TCERG1 TCFL5 TCP11L1 TDG TEAD1 TEAD2 TEAD4 TGFBR3 THEM4 THOC5 TIAL1 TICRR TIMELESS TIMM23B TIMM50 TIMM9 TIMP3 TIPIN TLK1 TLK2 TM9SF4 TMBIM1 TMED5 TMEM120B TMEM216 TMEM245 TMEM44 TMEM54 TMPO TMT1A TMTC1 TNFAIP1 TNFRSF13C TNRC6A TOB2 TOP3A TP53 TP53I11 TPBG TPD52L2 TPH1 TPP2 TRA2B TRAF3 TRAF5 TRAF6 TRAK1 TRAK2 TRIM16 TRIM24 TRIM65 TRMT2B TRMT6 TRNAU1AP TRNT1 TRPS1 TRPV2 TSEN2 TSPAN18 TSPAN31 TTC28 TTC32 TTC9C TTI1 TTLL12 TTYH3 TULP3 TUSC3 TUT4 TXNDC16 TXNL1 TYW3 U2AF2 U2SURP UBA2 UBE2E1 UBE2I UBE2N UBE2Z UBE3B UBE3C UBE3D UBIAD1 UBP1 UBR7 UBXN2A UBXN6 UBXN7 UFM1 UNG UNK UPF3A UQCC1 UQCRFS1 USB1 USO1 USP1 USP34 USP36 UTP25 VDAC1 VEZT VHL VPS26B VPS53 VSIG10 VSTM2B VTI1A VTI1B WASF2 WDR1 WDR18 WDR43 WDR73 WDR74 WEE1 WIPF1 WLS WNK1 WSCD1 WWOX XIAP XPNPEP3 XPO6 XPO7 XRCC2 XYLB XYLT2 YBEY YDJC YME1L1 ZBED4 ZBTB46 ZBTB47 ZC3H11A ZC3H14 ZC3H4 ZC3H7B ZC3HAV1 ZDBF2 ZDHHC20 ZDHHC3 ZEB1 ZEB2 ZFP30 ZFP36L1 ZFP64 ZFPM2 ZFYVE26 ZKSCAN2 ZMYM1 ZNF121 ZNF143 ZNF146 ZNF155 ZNF16 ZNF175 ZNF215 ZNF221 ZNF224 ZNF225 ZNF226 ZNF227 ZNF234 ZNF264 ZNF28 ZNF283 ZNF302 ZNF324B ZNF337 ZNF33A ZNF33B ZNF382 ZNF383 ZNF426 ZNF431 ZNF444 ZNF449 ZNF451 ZNF461 ZNF471 ZNF500 ZNF514 ZNF526 ZNF527 ZNF529 ZNF536 ZNF546 ZNF555 ZNF562 ZNF566 ZNF570 ZNF573 ZNF577 ZNF594 ZNF611 ZNF620 ZNF621 ZNF623 ZNF629 ZNF644 ZNF708 ZNF711 ZNF714 ZNF724 ZNF784 ZNF791 ZNF800 ZNF839 ZNF850 ZNF875 ZNF92 ZNHIT6 ZP3 ZSCAN21 ZXDC ZYG11A ZYG11B ZZEF1 ZZZ3
